Paper: PMC4683605
Gene lists read by software from the paper's tables and supplementary files (Rummagene). Names were converted to human gene symbols, whatever the organism studied; row order is not kept.

Column: v1.xml-Table_1-Cases_n
Genes (15): CD80, ELMO1, IL12A, IL7R, IRF8, MAPT, NFKB1, PLCL2, POU2AF1, RAD51B, RPS6KA4, SPIB, TNFAIP2, TNFRSF1A, TYK2

Column: v1.xml-Table_1-Associated_Genes
Genes (6): DENND1B, IL12RB2, MMEL1, SH2B3, TNFSF11, TNFSF15

Column: v1.xml-Table_2-PBC_Associated_Genes
Genes (21): CD80, DENND1B, ELMO1, IL12A, IL12RB2, IL7R, IRF8, MAPT, MMEL1, NFKB1, PLCL2, POU2AF1, RAD51B, RPS6KA4, SH2B3, SPIB, TNFAIP2, TNFRSF1A, TNFSF11, TNFSF15, TYK2
